Paper: PMC11726253
Gene lists read by software from the paper's tables and supplementary files (Rummagene). Names were converted to human gene symbols, whatever the organism studied; row order is not kept.

Column: noae214_suppl_supplementary_tables.xlsx-Table_S7-Unnamed_4
Genes (16): EGFR NRAS SETD2 BRAF BCOR FOXJ2 POC1B NF1 PDGFRA IGF2R PTEN KMT2B FGFR3 AGBL1 SEPTIN14 NOTCH1

Column: noae214_suppl_supplementary_tables.xlsx-Table_S7-Unnamed_10
Genes (14): PDGFRA NRAS EGFR SEPTIN14 NF1 CTNND2 EEIG1 MET BRAF BCOR TACC3 MTMR12 NTRK3 FRMD1

Column: noae214_suppl_supplementary_tables.xlsx-Table_S16-Unnamed_8
Genes (91): GPR78 EBF2 CAMTA1 GAREM2 RPL39L PAX5 LRP1 ASIC2 PRDM6 UCP1 CARTPT DLX2 TSPY4 EMILIN3 ACAP3 TBX2 TLX1 MSX1 ASPSCR1 SOX7 LPAR2 LHX1 TRABD STC2 HOXA5 FAM193A PAX9 ANKRD33B HOXB7 HDHD3 PRICKLE3 IRX3 CSNK1G2 HAND2 CDKAL1 ALX4 GJA3 MAN1A2 HOXD4 TFAP2B IRX6 TBX4 M1AP OCA2 CDH2 MTSS2 SIM1 CHRNB4 PCDHB6 ISL2 EFNB2 LHX4 PHOX2B HOXD10 PTGDS ILKAP NKX2-8 UNC93B1 KLHDC7B VAC14 IGSF9B TCHH EGR2 SYNGAP1 HOXA4 CWH43 SLC6A3 MTNR1B SUN5 NPTX2 JARID2 GDF7 ADGRA1 COL22A1 VPS4A DUOX2 HLA-DRB5 YTHDC2 DCDC2C TBX15 GLI3 ST18 CLDN11 HOXD12 F2R HMCN2 UGCG C1orf115 PITX1 CYP1B1 FOXB2

Column: noae214_suppl_supplementary_tables.xlsx-Table_S21-Unnamed_7; noae214_suppl_supplementary_tables.xlsx-Table_S21-Unnamed_14; noae214_suppl_supplementary_tables.xlsx-Table_S21-Unnamed_23; noae214_suppl_supplementary_tables.xlsx-Table_S21-Unnamed_30; noae214_suppl_supplementary_tables.xlsx-Table_S21-Unnamed_39
Genes (18): CDK4 RB1 CDKN2A NF1 TP53 CCND2 PTPN11 CDK6 MDM4 TERT PDGFRA FGFR3 MDM2 MET PTEN PIK3R1 CDKN2C PIK3CA
